Paper: PMC6544974
Source: Rummagene, which extracts columns of genes from supplementary tables. Genes are given as human symbols even where the study used another organism, and not in the table's order.

Column: 13036_2019_Article_180.nxml--GeneSymbol
Caption: normal tissues (Fig. 1). Out of the group of RNAs that were upregulated, lncRNA CUST_35058_PI**4**  Top 20 aberrantly expressed mRNAs in microarray for 3 pairs of osteoporosis patients and health people skeletal muscle tissuesSCDSAA1SAA4SBK2MRAPAFPPLCH1DGAT2PXDNLANKRD1ADIPOQPNPLA3LGALS12RYR3KLBRBP4TUSC5
Genes (17): ADIPOQ AFP ANKRD1 DGAT2 KLB LGALS12 MRAP PLCH1 PNPLA3 PXDNL RBP4 RYR3 SAA1 SAA4 SBK2 SCD TRARG1
